Paper: PMC9727912
Gene lists read by software from the paper's tables and supplementary files (Rummagene). Names were converted to human gene symbols, whatever the organism studied; row order is not kept.

Column: 13046_2022_2547_MOESM2_ESM.xlsx-Sheet1-Unnamed_15
Caption: lymphoblastoid cells bearing a conditional c-Myc tet-off system. Using array profiling, a total of **1**  Additional file 2
Genes (501): ABHD11, ABHD14A, ABR, ACACA, ACAD9, ACAT2, ACOT6, ACSF3, ACY1, ADAM15, AFG2B, AFMID, AGBL5, AK2, AKAP11, ALDH1A3, ALG1L2, ALG3, ALG8, AMZ2, ANKHD1, ANKHD1-EIF4EBP3, AP1AR, AP3M2, ARFRP1, ARHGAP15, ARHGAP22, ARHGDIA, ARIH1, ARK2C, ASH1L, ATF6, ATOX1, ATP2A1, ATRAID, ATXN2, AVL9, BCAR3, BCAT2, BMP8B, BOLA3, BRI3BP, BUD13, BUD23, C10orf95, C15orf61, C16orf95, C1QTNF9, C5orf34, CA7, CABP1, CABYR, CACFD1, CACNB2, CAMSAP1, CAPN10, CAPN15, CARHSP1, CARNMT1, CBR4, CBX5, CBY3, CC2D2B, CCDC127, CCDC180, CCDC74B, CCDC88C, CCT6B, CD2BP2, CD68, CDC27, CDC42BPB, CDK10, CEBPA, CENATAC, CENPS-CORT, CEP41, CFAP410, CFAP70, CHD1L, CHEK1, CHFR, CHID1, CIRBP, CKMT2, CLCN7, CMSS1, CMTM8, COG5, COPB2, CORT, COX11, CPAP, CPNE8, CRYM, CSRP2, CTBP1, CYBC1, CYP4V2, CYSRT1, DARS1, DCST1, DDN, DDX11, DDX39B, DDX49, DENND2B, DENND4C, DENND5B, DHCR24, DHCR7, DHRS4, DIO3, DIPK1B, DNASE1, DRICH1, DTYMK, DUS4L, DUT, DYRK3, DZIP1, E2F5, EDRF1, EFHD2, EIF2B4, EIF3J, EIF4G2, EIF6, ELL3, EMC3, EMSY, ENO1, ENTPD1, EPS15, ERO1A, EXOSC7, FAAP100, FAAP20, FABP5, FAM135A, FAM174B, FAM185A, FAM219B, FAM241A, FAM86B1, FAR2, FASTKD3, FBXL22, FDPS, FGF14, FILIP1L, FKBP4, FLVCR1, FMC1-LUC7L2, FMO2, FOCAD, FOXK2, FOXP4, FOXRED1, FSD2, FUS, G3BP1, G6PC3, GALNT7, GAPDHS, GATD1, GCSH, GEMIN4, GGCT, GK5, GLIPR1, GLOD4, GLRX5, GNAS, GOLGA8A, GOSR2, GOT1, GPR107, GPR155, GRK6, GRM7, GSTM3, GTF2A1, GTSE1, H2AZ1, H3-7, H3C8, H4C14, H4C15, HEATR1, HELLS, HSD11B2, HSP90B1, IDH1, IFT140, IFT88, IGF2BP1, IMMP2L, INAFM1, INCA1, IPO4, ITGAE, ITPA, JMJD8, KCNC4, KCNIP2, KCNQ5, KCTD13, KDM2B, KDM4A, KHDC1, KIAA1614, KIF20B, KLHL7, KLHL8, KMT2E, KPNA4, KYAT1, LAPTM4A, LCMT1, LDB1, LDHA, LEKR1, LENG8, LGALS8, LRP11, LRP8, LRR1, LRRC75A, LRRK1, LUC7L2, MAD2L1, MAFG, MAN1B1, MANEAL, MAPK6, MARCHF6, MAT2A, MATR3, MBTPS1, MCM3AP, MCMDC2, MCPH1, MEAF6, MELTF, METTL4, MFNG, MFSD11, MIF, MIS18A, MLX, MMAB, MNX1, MOCS2, MPC1, MPDU1, MRE11, MROH7, MRPS2, MSANTD2, MSTO1, MTHFD2, MTHFS, MTHFSD, MTRFR, MTURN, MUC20, MYL6B, NCBP2, NDUFA11, NDUFB2, NDUFS7, NETO1, NFE2L1, NFKB1, NKAPD1, NNT, NOP56, NPSR1, NR6A1, NSUN6, NT5C3B, NUDT13, NUP50, ODC1, ORC6, OSBPL1A, PACRGL, PAPOLA, PCBP1, PCMTD1, PDE5A, PDIA5, PDK1, PDSS1, PELP1, PIN1, PKD1, PMM2, POLD1, POLG, POLR1E, POLR1H, PPA2, PPP2R5E, PPT2, PRDM10, PRDM15, PRKACB, PRKAG1, PRKAG2, PRKCQ, PRKCZ, PRPF31, PSMC3IP, PSMG1, PTPN22, PXN, PYCR1, QDPR, QKI, RAB40AL, RABGAP1L, RABL2B, RAD1, RAD51D, RAET1E, RAET1G, RASA4, RASAL2, RCL1, RCOR3, REC8, REV3L, RFC4, RFPL1, RHNO1, RIMBP2, RNF145, RNF187, RNF207, RNF8, RNPS1, RPLP0, RPP14, RPS2, RPS7, RSKR, RTTN, RUMY1, SACK1C, SAE1, SBF2, SBK1, SEC14L1, SERF1A, SERF1B, SERF2, SERHL2, SETMAR, SFN, SH2B1, SH2D5, SIRT5, SIVA1, SKA2, SLC12A2, SLC16A1, SLC20A2, SLC25A28, SLC2A13, SLC35G2, SLC3A2, SLC41A3, SLC46A1, SLC5A6, SMAD5, SMAD6, SMG6, SMN1, SMN2, SMPD4, SNRPD1, SNTG2, SNX30, SORD, SOX11, SPATA2L, SPON2, SPRYD7, SQLE, SRRM2, SRSF10, SRSF2, SSBP1, SSPN, ST20-MTHFS, ST3GAL1, ST3GAL2, ST3GAL3, ST3GAL6, ST7, STAB2, STAM, STK4, STUB1, STX18, STX6, SUV39H2, TAF12, TAF15, TBC1D22A, TBC1D24, TCF20, TECR, TEDC2, TEKT4, TFIP11, THADA, THBS3, THOC1, THY1, TIMM23, TIMM23B, TIMM8B, TIPARP, TM4SF19, TM9SF2, TMEM107, TMEM11, TMEM116, TMEM147, TMEM204, TMEM218, TMEM64, TMEM67, TMPO, TMX2, TNFRSF6B, TNRC6B, TOM1L1, TOPORS, TRAF3IP2, TRAM2, TRAPPC8, TRIM37, TRIM39, TRIM46, TRNAU1AP, TTBK2, TTC19, TTC39C, TTC4, TTLL11, TUBA1B, TUBA1C, TUBA4A, TUT1, TWF2, TXNDC11, UAP1, UBB, UBE2E3, UBE2G2, UCKL1, UNG, USP2, USP27X, USP3, USP46, VASH1, VPS9D1, VWA5B2, WAPL, WARS2, WASHC4, WASL, WDR4, WDR77, WWOX, XBP1, ZBTB21, ZBTB37, ZBTB46, ZGPAT, ZNF213, ZNF232, ZNF248, ZNF260, ZNF267, ZNF32, ZNF337, ZNF346, ZNF407, ZNF512B, ZNF516, ZNF674, ZNF688, ZNF689, ZNF785, ZSWIM7
